Paper: PMC8258422
Gene lists read by software from the paper's tables and supplementary files (Rummagene). Names were converted to human gene symbols, whatever the organism studied; row order is not kept.

Column: Data_Sheet_1.docx-0-SIRT6
Caption: manufacturer’s instructions. GAPDH mRNA was applied as endogenous control. Primer sequences are shown in **Supplementary Table 1**  Click here for additional data file
Genes (14): COL1A1, DNMT1, DNMT3A, DNMT3B, DNMT3L, HEY1, JAG1, NOTCH1, NOTCH2, NOTCH3, NOTCH4, RUNX2, SIRT6, SP7
